Source: Rummagene, which extracts columns of genes from supplementary tables. Genes are given as human symbols even where the study used another organism, and not in the table's order.

Genes (7): STAT1 ICOS HOXC13 CXCL9 CXCL11 KRT31 PRF1
Column: mmc2.xlsx-S_Table_2_ALADIN-Unnamed_0
Caption: Supplementary data 2

Paper: PMC8403543
